Paper: PMC5292682
Gene lists read by software from the paper's tables and supplementary files (Rummagene). Names were converted to human gene symbols, whatever the organism studied; row order is not kept.

Column: leu2016187x3.docx-0-Target
Caption: Click here for additional data file
Genes (5): PADI2, VEGFA, ACTB, CXCL12, IL6
